Paper: PMC6194433
Gene lists read by software from the paper's tables and supplementary files (Rummagene). Names were converted to human gene symbols, whatever the organism studied; row order is not kept.

Column: CG-19-522.nxml--Unnamed_1
Caption: **3**  Extracted risk genes for late-onset Alzheimer diseaseA2MABCG1ADCYAP1ADRA2AADRB1ADRB2ADRB3AGERALOX5APBB2APPARCASCL1/MASH1ATF4AVPBACE1BAXBCHEBDNFBECN1CAMK2ACCL2CCL3CCL4CDK1CDK5CNPCOMTCREB1CREB3CREB3L1CREB3L2GeneCREB3L3CREB3L4CREB5CREBBPCRH1CRHBPCRHR1CRHR2CRPCTIFCX3CL1CX3CR1DBHDCTN5DDR2DHCR24DLG4DNMT1DNMT3ADNMT3BDUSP1DYRK1AEAAT2/SLC1A2EDN1EDNRAEDNRBEGR1EIF2AK2EIF2AK4EIF2S1FKBP4FKBP5FOSGAB2GABBR1GABBR2GABRA1GAD1GAD65GDNF/GDNFOSGMEB1GMEB2GNB3GRIA1GRIA2GRIA3GRIA4GRIN2BGRM1GRM5GRNGSK3AGSK3BHAT1HDAC2HDAC9HIF1AHIPK2HMGB1HMGCRHNF4AHSD11B1HSD11B2HSPA1AIAPPIGF1IGF1RIGF2IGF2RIGFBP1IL10IL12AIL18IL1AIL1BIL33IL4IL6INSINS-IGF2INSRINSRRIRF3IRS1IRS2LEPLRP1/APOERLRP2MAGMANIMAP1BMAP1LC3A/BMAP3K5MAPK1MAPK11MAPK12MAPK13MAPK14MAPK3MAPK8MAPK8IP1MAPK8IP3MAPK9MBD2MBPMC2RMECP2MGAT3MOGMPOMSR1MTHFRMYRFNBR1NCOA2NET/SLC6A2NEUROG1NEUROG2NEUROG3NFKB1NFKB2NFKBIANGEFNLRP1NLRP3NOS3NOTCH1NPY1RNR3C1NR5A1NRF1NRF2NTRK2NXT2P2RX7PCK1PERKPIONPKN1PLP1PP1PPARGPPARGC1APPARGC1BPRKCZPSD95/DLG4PSEN1PSEN2PTGER2PTGER3PTGER4PTGS1PTGS2PTPN5PYCARDRANBP9RCAN1RELNRESTSCARB1SCARB2SCARB3SERPINA3SERT/SLC6A4SGK1SH3GLB1SHC1SLCO1A2SNCASOAT1SOD1SORCS1SORL1STAT3SYPTBPTFAMTFCP2TFEBTGFB1TLR4TNFATNFRSF10ATNFRSF10BTNFRSF1ATNFRSF1BTNFSF11TSC22D3ULK1VDAC1VEGFAVLDLR
Genes (214): TNFRSF10A TFAM CREB1 COMT MSR1 PPARGC1A MAPK12 NTRK2 SOAT1 INSR PTPN5 DYRK1A EDNRA NFKB1 TNFRSF10B GSK3A MAPK11 PSEN2 HDAC9 CX3CR1 NEUROG2 SLCO1A2 REST DNMT1 CREB3L3 VEGFA MYRF GRM5 FKBP4 MAPK14 IGF2R BDNF CREB3L2 DLG4 RELN MBP RANBP9 ADRB2 PTGS2 VLDLR MBD2 MAPK1 IGF2 GRIN2B TFEB MAPK8 MAPK3 SGK1 IL6 GNB3 A2M GRN GAD1 EDNRB HIPK2 RCAN1 TNFRSF1A IRF3 BECN1 INS IL1A AGER CTIF SCARB2 GABRA1 NOS3 ATF4 CD36 IGF1R GMEB1 ADRA2A PPARGC1B TFCP2 ADRB1 APBB2 SYP HDAC2 NOTCH1 ADRB3 FKBP5 GSK3B GRM1 INS-IGF2 ABCG1 NEUROG3 EIF2S1 CRP TGFB1 MAPK8IP1 SH3GLB1 PSEN1 FOS PCK1 MTHFR DCTN5 INSRR STAT3 BCHE MGAT3 IL1B CREB5 HAT1 PTGER3 TNFRSF1B TNFSF11 ULK1 TNF NCOA2 GRIA1 CNP MOG CRHR1 DDR2 CREB3L4 CX3CL1 CRHBP PLP1 GRIA3 HIF1A GMEB2 TLR4 SERPINA3 HSD11B2 GRIA2 GAB2 BACE1 MC2R TSC22D3 IL10 CDK5 NFKB2 NGEF DBH NLRP3 NFKBIA P2RX7 MAP3K5 DHCR24 MAPK13 CREB3 MAP1B IGF1 SCARB1 SNCA NR3C1 NLRP1 CCL3 HNF4A HSD11B1 SORCS1 PYCARD PKN1 ARC EDN1 ALOX5 GAD2 LEP CRHR2 CREBBP EIF2AK3 SHC1 NBR1 NXT2 IRS1 MECP2 IAPP CAMK2A BAX SOD1 DNMT3B AVP DUSP1 SORL1 IRS2 MAPK8IP3 CCL4 NR5A1 GABBR1 HMGB1 CCL2 GSAP CREB3L1 LRP2 TBP IGFBP1 PTGER4 IL18 ADCYAP1 IL12A MAG EIF2AK2 HMGCR NRF1 PTGS1 FAM168B IL33 NEUROG1 IL4 MAPK9 CDK1 CRH GRIA4 MPO PTGER2 GABBR2 HSPA1A EGR1 PPARG EIF2AK4 NPY1R VDAC1 APP DNMT3A PRKCZ
